Paper: PMC10533932
Source: Rummagene, which extracts columns of genes from supplementary tables. Genes are given as human symbols even where the study used another organism, and not in the table's order.

Column: Table1.xlsx-Supplementary_Table_1-Immunoinhibitors
Caption: Click here for additional data file
Genes (21): BTLA CD160 CD244 CD274 CD96 CSF1R CTLA4 HAVCR2 IDO1 IL10 IL10RB KIR2DL1 LAG3 LGALS9 NECTIN2 PDCD1 PDCD1LG2 TGFB1 TGFBR1 TIGIT VTCN1

Column: Table1.xlsx-Supplementary_Table_1-Immunostimulators
Caption: Click here for additional data file
Genes (43): CD27 CD276 CD28 CD40 CD40LG CD48 CD70 CD80 CD86 CXCL12 CXCR4 ENTPD1 HHLA2 ICOS ICOSLG IL6 IL6R KLRC1 KLRK1 LTA MICB NT5E PVR RAET1E STING1 TMIGD2 TNFRSF13B TNFRSF13C TNFRSF14 TNFRSF17 TNFRSF18 TNFRSF25 TNFRSF4 TNFRSF8 TNFRSF9 TNFSF13 TNFSF13B TNFSF14 TNFSF15 TNFSF18 TNFSF4 TNFSF9 ULBP1

Column: Table1.xlsx-Supplementary_Table_1-Chemokines
Caption: Click here for additional data file
Genes (41): CCL1 CCL11 CCL13 CCL14 CCL15 CCL16 CCL17 CCL18 CCL19 CCL2 CCL20 CCL21 CCL22 CCL23 CCL24 CCL25 CCL26 CCL27 CCL28 CCL3 CCL4 CCL5 CCL7 CCL8 CX3CL1 CXCL1 CXCL10 CXCL11 CXCL12 CXCL13 CXCL14 CXCL16 CXCL17 CXCL2 CXCL3 CXCL5 CXCL6 CXCL8 CXCL9 XCL1 XCL2
